Gene lists read by software from the paper's tables and supplementary files (Rummagene). Names were converted to human gene symbols, whatever the organism studied; row order is not kept.

Genes (895): A1CF A2M AADAT AAMP ABCA10 ABCA3 ABCA5 ABCC1 ABCC8 ABCD3 ABHD1 ABHD16A ABHD17C ABHD18 ABL1 ABR ABRACL ACADM ACE ACO1 ACOT6 ACOT9 ACP5 ACSF2 ACSL1 ACSL3 ACSS3 ACVR1 ADAM28 ADAMTS17 ADAMTS5 ADAP2 ADCY5 ADD3 ADGRA3 ADGRL4 ADM ADSS1 ADTRP AFDN AFTPH AGO4 AGR2 AGRN AKAP1 AKR1A1 ALDH18A1 ALDH1A1 ALDH2 ALDH9A1 ALDOB ALS2CL AMACR AMD1 AMPD3 ANKRD27 ANKS6 ANO7 ANOS1 ANXA2 ANXA5 AP2A1 APCDD1 APEX1 AREG ARF3 ARF6 ARHGAP12 ARHGAP29 ARHGAP42 ARHGEF18 ARHGEF26 ARHGEF5 ARHGEF9 ARPC1B ARRDC3 ASCC2 ASIP ASPH ASXL1 ATAD2 ATG9B ATP1B3 ATP2B4 ATP6V0A4 ATP6V0D1 ATP6V1A ATXN10 AVPI1 B3GNT2 B3GNT7 BAG2 BAMBI BAZ2B BCL2 BCR BEX4 BICDL1 BMAL1 BMP2K BMPR1B BTBD3 BTC BZW2 C2CD2 CACNG4 CASTOR2 CAVIN1 CAVIN3 CBLL1 CCDC190 CCDC25 CCL15 CCNG2 CCNL1 CD109 CD320 CD36 CD55 CD5L CD9 CDC16 CDC42EP2 CDC7 CDCA4 CDCA7 CDH1 CDK19 CEBPB CENPK CENPQ CEP104 CEP20 CERK CERS4 CGNL1 CHD5 CHD7 CHIT1 CHL1 CIB1 CITED1 CLCF1 CLDN10 CLDN3 CLIC1 CLU CMPK2 CNDP2 COBLL1 COG5 COQ8A CPNE3 CPTP CRACDL CRACR2B CREG2 CRYL1 CSPG4 CSRP1 CTF1 CTNNAL1 CTNS CTSB CTTNBP2NL CWH43 CXCL10 CXXC4 CYB5R1 CYB5R3 CYP26B1 CYP2F1 DAPK1 DBNDD2 DCDC2 DCLK3 DCPH1 DCUN1D3 DCUN1D4 DDAH2 DDIT4 DDX59 DENND11 DEPTOR DFFA DGKG DKK2 DLST DMAC1 DNAJB1 DNAJB2 DNER DOCK6 DOK6 DOP1A DOP1B DPAGT1 DPM1 DPP7 DPY19L4 DSC2 DTNBP1 DUS4L DUSP4 DVL1 DYRK3 DZIP3 E2F3 E2F5 ECE1 EEIG1 EFCAB14 EFNA3 EGF EGFL8 EGLN3 EHD2 EHD3 EIF4E3 ELK3 EMC8 EML4 EMP1 ENOX1 ENPP3 EPB41 EPB41L5 EPHA1 EPHA7 EPS8 ERBB2 ERBB3 ESCO2 ESYT3 ETS2 ETV5 ETV6 EZR FADS3 FAM107A FAM131A FAM13C FAM171A1 FAM234B FAM241A FAM3D FAM53B FAM53C FANCC FBN2 FBXL22 FBXL5 FBXO11 FBXO32 FCAMR FCGRT FCHSD2 FEM1C FGD6 FGF9 FHL1 FHL2 FIBP FLNC FLRT3 FOSL2 FOXO1 FOXP1 FREM2 FRRS1 FUNDC1 FUT8 FUZ FXYD5 G0S2 GABARAPL1 GABPB2 GABRP GALC GALNT1 GALNT4 GARNL3 GCA GCH1 GCLC GCNT1 GEM GEN1 GINS3 GJB3 GJB4 GJB5 GK5 GLCCI1 GLIPR1L2 GMNC GNAZ GNG4 GNL2 GNS GOLGA5 GPBAR1 GPR153 GPR180 GPR68 GRIK4 GRK5 GRPR GRTP1 GUSB H1-1 H2AC6 H2BC5 H4C1 H4C2 H4C8 HBEGF HDAC2 HDAC5 HHAT HIF1A HIP1 HIP1R HIVEP1 HOMER3 HPRT1 HS2ST1 HSD11B1 HSPA8 HYAL2 ICA1 ICE2 ID1 IDS IFI27 IFI35 IFI6 IGFBP1 IGFBP3 IGSF3 IKBKB IL18RAP IL1RAP IMMP2L IMPG2 INCENP INF2 ING1 INPP5K INSIG1 INTS14 INTS7 IQGAP2 IQSEC1 IRF2 IRF6 IRF8 IRS1 ISM1 ISOC1 ITFG1 ITGA2 ITGB4 ITGB5 ITGB6 ITGB8 ITIH5 ITPKC ITPR1 IVNS1ABP JPT2 KBTBD12 KBTBD7 KCNK1 KCTD11 KDR KIAA1210 KIAA1217 KIF13B KIF1A KIF21A KIF5C KLF10 KLF2 KLF5 KLF7 KLHL29 KLHL42 KRT17 KRT35 KRT36 KRT80 KYNU L1CAM LAMB3 LARGE1 LBR LCP1 LDLRAP1 LDOC1 LGALS3 LIMD1 LIMK2 LOX LPGAT1 LRAT LRATD1 LRP10 LRRC31 LRRC56 LRRC66 LSM14B LSS LTBP1 LY6G6C LYPD6 MAB21L3 MACO1 MADD MAFB MAFF MAGI3 MALL MAP2K1 MAP3K21 MARCKS MARCKSL1 MARS1 MARVELD1 MAST2 MAST3 MAST4 MAT2B MB21D2 MBD4 MBNL3 MBOAT7 MBTD1 MCL1 MED21 MED25 MEST MET METTL9 MFAP5 MFGE8 MFSD12 MGLL MID1 MINDY4 MIS18BP1 MLKL MME MMP15 MMP26 MOXD1 MPIG6B MPP3 MPPED2 MREG MRGBP MRPL14 MS4A7 MSN MST1R MSTO1 MSX2 MTARC2 MTCH1 MTCP1 MTG1 MTHFD1 MTMR1 MTMR11 MTMR4 MTSS1 MTURN MUC16 MUC6 MX1 MXRA8 MYL6 MYLIP MYO1B MYO1C MYO1D MYO1E MYO5A MYO5C MYRIP N4BP3 NAALADL2 NAIP NAP1L3 NARF NCAPG2 NDE1 NDEL1 NDRG4 NEIL2 NEMP2 NEO1 NFATC2 NFE2L2 NFIB NID1 NIPAL1 NKX3-1 NOAZFP NPAS2 NPNT NPR3 NPTXR NREP NRIP1 NSD2 NT5C1A NT5DC3 NT5E NTPCR NUDT5 OAT OBSL1 OCA2 ODR4 OGFR OSBPL3 OSGIN2 OTUD7B OXTR P3H2 PAQR3 PAQR4 PAQR5 PARD6B PARG PARP12 PARP3 PATL1 PBXIP1 PC PCDH1 PDE3A PDGFD PDP2 PDZD11 PDZRN3 PECR PER2 PEX11A PGAP1 PGAP2 PGRMC1 PHLDB1 PIBF1 PIK3C2A PJA2 PKD1 PKDCC PKP4 PLA2G12A PLA2G2A PLAGL1 PLAUR PLBD2 PLCB1 PLCD1 PLCE1 PLCL1 PLEKHA1 PLEKHA2 PLEKHM3 PLGRKT PLIN3 PLP2 PLPP1 PLXNC1 PNPLA2 POC1B POLE POLR3E PPA1 PPIP5K2 PPL PPM1L PPM1M PPP1R26 PPP1R3C PPP2R2A PPP2R2B PPTC7 PRDX3 PRKAB2 PRKCZ PRMT6 PRNP PROK2 PROSER2 PRSS23 PRUNE2 PSD3 PSEN2 PSMD2 PSPH PTGER2 PTGER4 PTHLH PTP4A2 PTPN21 PTPRG PTPRJ PTPRK PTPRU PUM3 PXDC1 PYGB RAB11FIP1 RAB11FIP5 RAB27A RAD54B RAI14 RAPGEF3 RAPGEF5 RARG RASGRF2 RASSF2 RBL1 RBM12B RBM18 RBM4B RBMX RBP5 RET RFFL RFLNA RFLNB RGCC RGS16 RHBDF1 RHBDL2 RHOB RIC3 RIN2 RNF103 RNF44 RNH1 ROBO1 RORA RP9 RPF1 RRAD RRAGD RSAD1 RSPO1 RSRP1 RTF1 RTL5 RWDD3 RXFP1 S100A16 S100A6 SALL1 SAMD11 SAMHD1 SATB1 SCAI SCARA3 SCCPDH SCD SCGB1A1 SCN3B SCUBE1 SDC1 SDCBP2 SDF4 SELENOW SEMA3D SEPTIN6 SERPINB1 SERPINE1 SERTAD4 SESTD1 SETD3 SETD4 SETD7 SFT2D2 SFXN1 SFXN3 SGMS1 SGMS2 SGO2 SHC3 SHF SHMT1 SHROOM3 SIPA1L2 SLC12A4 SLC15A1 SLC16A1 SLC22A16 SLC22A5 SLC24A2 SLC25A15 SLC25A30 SLC2A1 SLC30A4 SLC34A2 SLC36A1 SLC43A1 SLC46A2 SLC6A12 SLC6A6 SLCO2A1 SLCO5A1 SMAD1 SMAD3 SMIM3 SMOC1 SMPD1 SMURF1 SNN SNX2 SNX25 SNX4 SNX9 SOAT1 SOD3 SORBS2 SOX21 SOX5 SPAG1 SPATA33 SPATS2L SPC24 SPDEF SPINT1 SPRED2 SPTAN1 SRD5A1 SRRM4 SRSF5 SSTR2 SSUH2 STAC STARD7 STARD8 STC1 STEAP3 STMN1 STON2 STRADA STX10 STX19 STX3 STYK1 SUMF1 SVIP SYNE3 SYPL1 SYTL2 TACC2 TACSTD2 TAF4 TBC1D19 TBC1D2 TBC1D5 TBC1D9 TBCD TDRD7 TDRKH TENM1 TENT5A TENT5B TFDP2 TFPI2 TGIF1 THOC6 THUMPD1 TIA1 TIMP1 TINAGL1 TKT TLE5 TLL1 TLR10 TLR8 TM4SF1 TM7SF3 TMBIM1 TMBIM4 TMCC2 TMEM139 TMEM144 TMEM176B TMEM229B TMEM265 TMEM43 TMEM63B TMEM72 TMEM86A TMEM92 TNFAIP1 TNFRSF21 TNFSF10 TNS3 TOB1 TOM1L1 TOMM22 TP53BP2 TP53INP2 TPI1 TRIB1 TRIM29 TRIM62 TRIQK TRPM4 TRPV3 TRPV6 TSC22D1 TSC22D2 TSPAN13 TST TTC23 TTC38 TTLL12 TTN TTYH3 TXNDC16 TYRO3 U2AF1 UBC UBE2H UBQLN1 UBTD2 ULK4 USP18 USP3 USP53 UTP14A VAC14 VCAM1 VGLL4 VHL VLDLR VPS26C VPS37B VSIG1 VTCN1 VWA2 WASF3 WDR12 WDR27 WDR35 WDR44 WEE1 WFDC2 WFS1 WHRN WIPF1 WNT5B WTIP WWTR1 XKRX XPOT YAF2 YBX3 YKT6 YPEL4 YWHAG ZBED11 ZBED8 ZBTB10 ZBTB21 ZBTB42 ZBTB47 ZC3H12D ZC3HAV1L ZDBF2 ZDHHC13 ZDHHC9 ZFHX3 ZFP36 ZHX1 ZNF135 ZNF146 ZNF185 ZNF248 ZNF326 ZNF462 ZNF555 ZNF618 ZNF644 ZNF704 ZNG1A ZSCAN29
Column: 41598_2021_1785_MOESM10_ESM.xlsx-ST8_jVenn_LE_comp1-2-cycle-LE_comp1
Caption: comparison 2 (smaller conceptuses vs. cyclic controls) were also found in comparison 1 (Table **S8**)  Supplementary Table S8

Genes (77): ABHD15 ACACB ADAMTS9 ADCY9 APOE ARL4D ASAH1 ATP13A4 ATP13A5 BHLHE40 CDK8 CEP152 CNPPD1 CNTNAP2 COL12A1 CREB3L1 ECI2 EFNA1 EHBP1 ELMO1 EMB FOS FOSB GAN GNL3 GPR176 GRB7 HECTD4 HEG1 HOPX HOXA5 HPGD IER5L IPMK JUNB KIF18A KLHL13 LDLRAD3 LPAR1 MAGEH1 MCCC2 MTMR10 MXRA5 NEDD1 NIT2 OLFML2A ORMDL1 P4HA1 PID1 PLCXD2 PNMA3 PPIB PPP1R9B PRKAG2 PTPRZ1 PTRH2 RALGPS2 RAMP1 RAP1GAP2 RASD1 RFK SLC17A5 SLC35A3 SLC46A3 SLC71A1 SPATA13 SREBF2 STARD3NL SUOX SYNM TPM4 TSPAN7 TTC39B USP51 WNT9A ZNF483 ZNF518B
Column: 41598_2021_1785_MOESM10_ESM.xlsx-ST8_jVenn_LE_comp1-2-cycle-LE_comp2
Caption: comparison 2 (smaller conceptuses vs. cyclic controls) were also found in comparison 1 (Table **S8**)  Supplementary Table S8

Genes (210): ABHD14B ABO ADAM23 ADARB1 AFF2 AGPAT5 ANGPTL2 ANKRD22 AOX1 APOA1 APOO ARHGAP27 ARHGEF15 ARL6IP5 ARSK ATL2 ATP1A1 ATP7B B4GALNT2 BCAR3 BRCA1 C1R C2CD4B CASK CCDC15 CCL28 CDC25B CEBPD CERS6 CITED4 CLCN5 CNTN3 COL8A1 COLGALT2 CPEB2 CYP26A1 DAB2 DACH2 DEFB1 DHRS3 DNAJC6 DOCK9 DPP4 DPYSL5 ECHDC3 ECM2 EDA EFNB2 ELAPOR2 ELOVL7 ENPP1 ENTREP1 EPHA2 EPHX1 EPOP ESR1 ETFDH ETV4 EVPL EXT1 F3 F5 FADS2 FAM13A FAM167A FAM76A FARP1 FBLIM1 FBXL16 FDPS FES FGF7 FILIP1 FLNA FUT4 GADD45A GMPR GPNMB GPR82 GPRIN3 GPX7 GRIN2A HEY1 HK1 HK2 HMGB3 HPCAL1 HRH1 ICMT IL15RA IL18R1 IL36R ITGA2B JARID2 KCNC4 KCNS3 KHDRBS2 KLF4 KLHL15 KNG1 KRT7 LAIR1 LDHD LGI3 LIF LONRF1 LTBP3 LY6E MAP2K6 MBOAT1 MCCC1 MCM6 MCM7 MELTF METTL8 MGP MGST1 MLNR MMD MPEG1 NAV2 NDP NEDD9 NFKBIA NIPSNAP1 NKAIN2 NOS3 NRP2 NXN OPN3 OSMR PACSIN3 PADI1 PAG1 PAPSS2 PAX2 PDE5A PDP1 PDZD2 PELI2 PI16 PKHD1L1 PLA2G4A PLAT PLIN2 PLXNA2 PLXNB3 PM20D1 PMVK PPIC PPP1R14C PSCA PTPN3 RAD51 RANBP17 RASAL1 RASGEF1B RASSF3 RBP4 REXO2 RGS11 ROGDI RPIA RUSC1 S100G SASH1 SCNN1A SEMA6A SERPINA6 SERPINB9 SH3BP4 SH3RF2 SIPA1L1 SKIC3 SLC11A1 SLC35F5 SLC41A1 SLC9A2 SLC9A4 SLCO1A2 SMARCA1 SMC6 SORL1 SOSTDC1 SOWAHA SOX17 SPTLC3 STIM1 SYTL1 TEC THY1 TIMP3 TLCD4 TLR1 TMEM37 TMEM47 TOP3A TRAF3 TSC22D3 TSPAN11 TSPAN12 UBE2F UPK1B USP46 VAV3 VNN2 WIPF3 WNK2 ZNF385A ZNF793
Column: 41598_2021_1785_MOESM10_ESM.xlsx-ST8_jVenn_LE_comp1-2-cycle-LE_cycle
Caption: comparison 2 (smaller conceptuses vs. cyclic controls) were also found in comparison 1 (Table **S8**)  Supplementary Table S8

Genes (99): ADAMTSL1 AHNAK2 AOPEP AQP1 ARPC2 ATF3 ATP6V1C2 BCAP29 BEND3 BTG2 CAT CCN1 CDH23 CENPU CLCN6 CLDN4 CLUH CNTRL CRYAB CSRNP1 DHCR24 DHRS7 DUSP1 DUSP5 EGR1 EGR2 EGR3 ENGASE EPB41L4B ERRFI1 FMO1 FRMD8 GADD45B GDPD2 GM2A GOLIM4 GSTK1 GUCY1B1 HSD3B7 HSPB8 IFRD1 IGSF5 IL6R INSIG2 JUN KCNN2 KLC3 KLF6 KLF9 KLHL38 LDLR LIMCH1 LIPA LMCD1 MAN1A1 MAN2A1 MANBA MAPK13 ME3 MEX3A MFSD2A NCAPG NFIL3 NFKBID NHS NR2F2 NR4A1 NR4A2 NR4A3 PALLD PDK4 PHGDH PLAGL2 PM20D2 PPP1R15A PTGR1 RAB14 RAB3B RASSF8 RGS2 RND1 SCD5 SGSM1 SLC25A25 SLC26A4 SLC29A4 SLC36A2 SLC3A1 SLC4A11 STARD5 SVOPL SYNJ2 TAPT1 TSPAN15 TTC8 UBE2J1 UNC93A USP7 VSIR
Column: 41598_2021_1785_MOESM10_ESM.xlsx-ST8_jVenn_LE_comp1-2-cycle-LE_comp1_LE_comp2
Caption: comparison 2 (smaller conceptuses vs. cyclic controls) were also found in comparison 1 (Table **S8**)  Supplementary Table S8

Genes (60): ACKR4 ADGRG2 ALDH1L1 AMN ATP12A ATP1B1 BCL2L11 CDR2 CHGA CHN1 CLIC6 COL22A1 CSPG5 CTH CTSZ DCAF16 EFNA5 ELOVL6 ENDOD1 FADS1 FGF12 FREM1 FXYD4 GATA2 GRXCR2 GULP1 HERC6 HSD11B2 IER3 KCNJ15 LRP8 LRRC8B LRRC8D MCC MDK NAAA OGDHL OR51L1 OTOA RBBP7 RHOU RTN4RL1 SERPINB11 SHISA2 SIDT1 SOX4 SOX9 TES TFCP2L1 TMEM106C TMEM154 TMEM213 TMTC2 TNFRSF12A UGT8 UPK3B WNT5A WNT7B ZNF750 ZNRF3
Column: 41598_2021_1785_MOESM10_ESM.xlsx-ST8_jVenn_LE_comp1-2-cycle-LE_comp1_LE_cycle
Caption: comparison 2 (smaller conceptuses vs. cyclic controls) were also found in comparison 1 (Table **S8**)  Supplementary Table S8

Genes (21): ADAM15 ARL4C CD200 CYBRD1 DACT1 EMP2 GMNN GSTA3 HUNK IRAK3 KCNK5 NOXRED1 PTPRD RNF144A SLC16A12 TMEM229A TMPRSS6 TMSB10 TUBB UBASH3B VIPAS39
Column: 41598_2021_1785_MOESM10_ESM.xlsx-ST8_jVenn_LE_comp1-2-cycle-LE_comp2_LE_cycle
Caption: comparison 2 (smaller conceptuses vs. cyclic controls) were also found in comparison 1 (Table **S8**)  Supplementary Table S8

Genes (7): ABLIM3 HDAC11 HES1 MACIR MCTP2 PLEKHS1 TRPM3
Column: 41598_2021_1785_MOESM10_ESM.xlsx-ST8_jVenn_LE_comp1-2-cycle-LE_comp1_LE_comp2_LE_cycle
Caption: comparison 2 (smaller conceptuses vs. cyclic controls) were also found in comparison 1 (Table **S8**)  Supplementary Table S8

Genes (836): AARS1 AARSD1 ABCD2 ABHD16A ABITRAM ABRAXAS1 ABRAXAS2 ACADS ACKR3 ACOT2 ACYP2 ADA2 ADAMTS3 ADAR ADGRA2 ADGRA3 ADGRD1 ADGRE1 ADGRF5 ADGRG1 ADGRG2 ADGRG6 ADGRL1 ADGRL2 ADGRL3 ADGRL4 ADPRS ADSS1 ADSS2 AFG1L AGAP2 AGAP3 AGO1 AGO2 AGO3 AGO4 AK9 ALG10 ALOX5AP ANKEF1 ANKRD26 ANO1 ANO7 ANO9 ANPEP AP5M1 APOB APOL3 ARAP1 ARFGEF3 ARMCX6 ARSD ARSL ASAP1 ASAP2 ASAP3 ASIC1 ASZ1 ATP5F1A ATP5F1B ATP5F1C ATP5F1D ATP5F1E ATP5IF1 ATP5MC1 ATP5MC2 ATP5MC3 ATP5ME ATP5MF ATP5MG ATP5MK ATP5PB ATP5PD ATP5PF ATP5PO ATPSCKMT B3GLCT BABAM2 BAG6 BBOF1 BCL9L BDNF BICRA BICRAL BMAL1 BMI1 BOLA2 BORCS5 BORCS8 BPIFC BPNT2 BSG BTN3A3 BUD23 C1QTNF12 C3 C4A C8orf34 CALHM5 CARS1 CASTOR1 CASTOR2 CAVIN1 CAVIN2 CAVIN3 CBY2 CCDC180 CCDC191 CCL2 CCL5 CCN1 CCN2 CCN6 CCNQ CCNT1 CD24 CD46 CDK16 CDK17 CDK19 CEACAM1 CELF1 CELF2 CEMIP CEMIP2 CENATAC CENPC CENPU CEP112 CEP120 CEP126 CEP20 CEP41 CEP43 CEP83 CEP85 CEP89 CEP95 CERS2 CERS5 CERS6 CERT1 CFAP100 CFAP221 CFAP251 CFAP36 CFAP43 CFAP44 CFAP45 CFAP52 CFAP53 CFAP57 CFAP58 CFAP65 CFAP70 CFAP73 CFAP74 CFAP91 CFAP92 CGAS CHAMP1 CHRNA7 CIAO2A CIAO2B CIAO3 CIBAR2 CILK1 CIP2A CIPC CLEC20A CLTRN CMTR1 COA4 COA7 COA8 COLGALT1 COLGALT2 COP1 COPG1 COPS9 COQ4 COQ8A COQ8B CORO7 COX4I1 COXFA4L3 CPLANE2 CPTP CRACD CRACDL CRACR2A CRACR2B CRAMP1 CRPPA CSKMT CSNK1E CSTB CTSV CTTNBP2 CXCL1 CXCL12 CYB5A CYRIA CYRIB CYTH1 DARS1 DCAF12 DCAF13 DCAF7 DCAF8 DDX19B DDX3Y DEFB1 DELE1 DENND10 DENND11 DENND2B DENND5A DEPTOR DGCR6 DIPK1A DMAC1 DMAC2 DMAC2L DMBT1 DNA2 DNAAF1 DNAAF4 DNAAF5 DNAAF6 DNAI3 DNAI4 DNAI7 DNAJC27 DOP1A DOP1B DPH6 DRC3 DRC7 DROSHA DSTYK DUS2 DUSP18 DYNC2I1 DYNC2I2 DYNLT2 DYNLT2B ECPAS EEF1AKMT2 EEF2KMT EIF3C EIF4G1 EIPR1 ELAPOR1 ELAPOR2 ELOA ELOB ELOC ELP1 ENTPD1 ENTPD2 ENTR1 EPRS1 ERBB2 ERI2 ERI3 ERICH6 ERICH6B ERO1A ERO1B ERVMER34-1 ESRP1 EWSR1 FAF2 FAHD2A FAM156A FAM228B FAM234A FAM234B FAM47E FBH1 FBXO44 FCMR FCSK FLACC1 FLT1 FLVCR2 FOLH1 FYB1 GAREM1 GARRE1 GASK1B GATD1 GBP2 GBP6 GCN1 GCNT2 GET1 GET3 GFM1 GFUS GIMAP4 GIMAP7 GJA1 GLB1L3 GLIS2 GNAS GNS GOLM2 GON4L GPAT4 GPHRA GRAMD2B GSAP GSTM4 GTF2H2 GUCY1A1 GUCY1B1 GXYLT1 H3-3A H4C16 HACD1 HACD2 HACD3 HACD4 HARS1 HBA1 HDHD5 HEXD HINFP HK2 HMGB1 HNRNPD HNRNPK HNRNPLL HNRNPUL1 HPRT1 HSP90AA1 IARS1 ICE1 ICE2 IFIT1 IFIT2 IFIT3 IFITM3 IFT22 IGFBP1 IGFBP3 IGFBP4 IGFBP5 IGFBP6 IGFBP7 IK IL11RA INIP INO80 INTS11 INTS13 INTS14 INTS6L IP6K1 IPO5 IRAG2 ITGB1 ITPRID2 JADE1 JADE2 JADE3 JCAD JCHAIN JPT1 KARS1 KAT2B KAT6A KAT6B KAT7 KAT8 KATNIP KBTBD12 KCNA2 KDM2A KDM2B KDM3A KDM4C KDM7A KDM8 KHDC4 KIRREL1 KIZ KLF11 KLHL42 KLRD1 KMT2E KMT5A KMT5B KMT5C KRABD4 L3MBTL1 LARS1 LCLAT1 LGALS1 LGALS3 LGALS9C LGTN LINS1 LMNTD1 LNPK LPCAT3 LRATD1 LRATD2 LRRC75A LRRC9 LRRIQ3 LTF LTO1 LUC7L2 MACO1 MACROH2A1 MAGED4 MAGOHB MAP3K19 MARCHF1 MARCHF3 MARCHF5 MARCHF6 MARCHF7 MARCHF8 MARCHF9 MARF1 MCU MDP1 MEAK7 MESD METTL16 METTL27 MFSD2A MIA2 MIA3 MICOS10 MICU2 MIDEAS MIEF1 MIEF2 MIF MINDY1 MINDY2 MINDY3 MINDY4 MINK1 MMUT MOB4 MOSMO MRE11 MRPS17 MRTFA MRTFB MS4A2 MS4A6A MSMO1 MSRB1 MSS51 MTAP MTARC2 MTERF1 MTERF2 MTERF3 MTERF4 MTHFS MTREX MTSS2 MX1 MYL12B MYOF NAA15 NAA16 NAA35 NAA38 NACC1 NACC2 NAMPT NAPRT NARS1 NAT1 NCEH1 NDC1 NDUFC2 NELFCD NEMF NEMP1 NEMP2 NEURL1 NFKBIZ NIBAN1 NIBAN2 NIFK NIPAL3 NIPSNAP2 NOCT NOP14 NOP53 NOS1AP NRDC NSD2 NSD3 NT5C3A NTAQ1 NUP42 NUP58 OBI1 OGA ORC2 ORC4 ORC5 OTULIN OTULINL P2RY10 P3H1 P3H2 P3H4 PABPC1L2B PACC1 PAPPA PARP10 PAXBP1 PBX4 PCDHB15 PCDHB2 PCDHB4 PCDHB5 PCDHB7 PCDHGA10 PCDHGA5 PCDHGB7 PCDHGC4 PHETA1 PHETA2 PHF11 PHLPP2 PHYH PHYKPL PIK3R3 PIP4P1 PKM PLA2G10 PLAAT2 PLAAT4 PLAC8 PLEKHM3 PLEKHO2 PLPBP PLPP1 PLPP2 PLPP3 PLPP5 PNISR PNMA8A PNP POGLUT1 POGLUT2 POGLUT3 POLR1F POLR1G POLR1H POLR2M PPIP5K2 PPP2CA PPP4R3A PPP4R3B PPP6R2 PPP6R3 PPT2 PRELID3A PRELID3B PREX2 PRIMPOL PRKN PRMT9 PRODH PRORP PRRC2C PRXL2A PRXL2C PSME3IP1 PSMG2 PTBP3 PUDP PUM3 PVR PXYLP1 PYCR3 PYM1 RAB29 RAD1 RAD51B RAET1G RALGAPA1 RARRES1 RARS1 RASA4 RASAL2 RBM14 RBSN RELCH RESF1 RET RETREG1 RETREG2 RETREG3 RFLNA RFX7 RIC1 RIOX2 RIPOR1 RIPOR2 RIPOR3 RNFT1 RO60 RPL17 RPL41 RPS17 RPS4X RRP7A RSPH10B RSPH14 RSPH4A RTCA RTF2 RTL5 RTL6 RUBCN RXYLT1 S100A6 SARAF SAXO2 SCAF4 SDHAF3 SELENOK SELENOO SELENOP SELENOT SELENOW SERPINB2 SERPINB4 SERPINE1 SERPINF1 SETMAR SFSWAP SGF29 SGK3 SHLD2 SHTN1 SIK2 SINHCAF SIRPA SLC11A1 SLC16A7 SLC28A3 SLC2A1 SLC49A3 SLC49A4 SLC66A2 SLC66A3 SLC68A1 SLC71A1 SLC71A2 SLC8B1 SLC9B2 SLC9C1 SLCO2B1 SLF1 SLF2 SLPI SLX4 SMAD9 SMIM11 SMN1 SNRNP200 SNU13 SNX33 SOD2 SP100 SPART SPDL1 SPECC1 SPICE1 SPIN2B SQOR SREK1 SRSF6 SRSF7 STIMATE STING1 STK26 STN1 SUGP2 SULT1A1 SULT1B1 SUN1 SUSD6 SVBP SYF2 SYNRG TAB2 TAF1A TANGO6 TARS1 TARS3 TASOR TASOR2 TBC1D31 TCAF2 TCEAL3 TENM1 TENM4 TENT2 TENT4B TENT5A TENT5B TENT5C TGFBR1 TIMP1 TIMP3 TKFC TLCD3A TLCD4 TLCD5 TLE1 TLE5 TLNRD1 TMEM131L TMEM14C TMEM94 TMSB4X TMX3 TNFRSF1A TNFSF10 TNFSF15 TNS2 TOGARAM1 TOGARAM2 TPD52 TRIM39 TRMT13 TRMT9B TUBA1B TUBA1C TUBB2B TUBB4B TUT4 TUT7 TVP23B TYW1 U2SURP UBC UBE2E2 UBXN2A UFD1 UGGT1 UQCC2 URGCP USF3 UTP25 UTP4 VARS1 VCPKMT VEGFA VIPAS39 VIRMA VPS26C VPS50 VWA5A WAPL WARS1 WASHC1 WASHC3 WASHC4 WASHC5 WDR45B WHAMM WNK1 XDH YAE1 YARS1 YJU2 ZBTB14 ZBTB18 ZBTB21 ZDHHC11 ZEB1 ZFC3H1 ZFP3 ZFP30 ZNF106 ZNF17 ZNF227 ZNF25 ZNF264 ZNF266 ZNF300 ZNF322 ZNF329 ZNF347 ZNF350 ZNF37A ZNF383 ZNF397 ZNF418 ZNF419 ZNF420 ZNF426 ZNF432 ZNF470 ZNF529 ZNF530 ZNF548 ZNF551 ZNF560 ZNF564 ZNF568 ZNF577 ZNF587B ZNF658 ZNF709 ZNF717 ZNF77 ZNF782 ZNF805 ZNF846 ZNF879 ZNF91 ZPR1 ZSCAN25 ZSCAN26 ZSCAN30 ZSCAN9 ZUP1
Column: 41598_2021_1785_MOESM6_ESM.xlsx-LE_comparison_1-Synonyms
Caption: All details for detectable genes in LE, GE, and ST are shown in Tables **S4**  Supplementary Table S4

Genes (764): AARS1 AARSD1 ABHD16A ABITRAM ABRAXAS1 ABRAXAS2 ACADS ACKR3 ACOT2 ADAMTS3 ADAR ADGRA2 ADGRA3 ADGRD1 ADGRE1 ADGRF5 ADGRG1 ADGRG2 ADGRG6 ADGRL1 ADGRL2 ADGRL3 ADGRL4 ADPRS ADSS1 ADSS2 AFG1L AGAP3 AGO1 AGO2 AGO3 AGO4 AK9 ALG10 ANKRD26 ANO1 ANO9 ANPEP AP5M1 APOL3 ARAP1 ARFGEF3 ARMCX6 ARSD ARSL ASAP1 ASAP2 ASAP3 ASIC1 ATP5F1A ATP5F1B ATP5F1C ATP5F1D ATP5F1E ATP5IF1 ATP5MC1 ATP5MC2 ATP5MC3 ATP5ME ATP5MF ATP5MG ATP5MK ATP5PB ATP5PD ATP5PF ATP5PO ATPSCKMT B3GLCT BABAM2 BAG6 BBOF1 BCL9L BDNF BICRA BICRAL BMAL1 BMI1 BORCS5 BPNT2 BSG BUD23 C3 C4A CARS1 CASTOR1 CASTOR2 CAVIN1 CAVIN2 CCDC180 CCDC191 CCL2 CCL5 CCN1 CCN2 CCNQ CCNT1 CD24 CD46 CDK16 CDK17 CDK19 CEACAM1 CELF1 CELF2 CEMIP2 CENATAC CENPC CENPU CEP112 CEP120 CEP126 CEP20 CEP41 CEP43 CEP83 CEP85 CEP89 CEP95 CERS2 CERS5 CERS6 CERT1 CFAP100 CFAP221 CFAP251 CFAP36 CFAP43 CFAP44 CFAP45 CFAP52 CFAP53 CFAP57 CFAP58 CFAP65 CFAP70 CFAP73 CFAP74 CFAP91 CFAP92 CGAS CHAMP1 CIAO2A CIAO2B CIAO3 CIBAR2 CILK1 CIP2A CIPC CLEC20A CLTRN CMTR1 COA4 COA8 COLGALT1 COLGALT2 COP1 COPG1 COPS9 COQ4 COQ8A COQ8B CORO7 COX4I1 COXFA4L3 CPLANE2 CPTP CRACD CRACDL CRACR2A CRACR2B CRAMP1 CRPPA CSNK1E CSTB CTSV CTTNBP2 CXCL1 CXCL12 CYB5A CYRIA CYRIB CYTH1 DARS1 DCAF12 DCAF13 DCAF7 DCAF8 DDX19B DDX3Y DELE1 DENND10 DENND11 DENND2B DENND5A DEPTOR DIPK1A DMAC1 DMAC2 DMAC2L DNAAF1 DNAAF4 DNAAF5 DNAAF6 DNAI3 DNAI4 DNAI7 DOP1A DOP1B DPH6 DRC3 DRC7 DROSHA DSTYK DUS2 DUSP18 DYNC2I1 DYNC2I2 DYNLT2B ECPAS EEF1AKMT2 EIF3C EIF4G1 EIPR1 ELAPOR1 ELAPOR2 ELOA ELOB ELOC ELP1 ENTPD1 ENTPD2 ENTR1 EPRS1 ERBB2 ERI2 ERI3 ERICH6 ERICH6B ERO1A ESRP1 EWSR1 FAF2 FAHD2A FAM156A FAM228B FAM234A FAM234B FAM47E FBH1 FCSK FLACC1 FLT1 FLVCR2 FYB1 GAREM1 GARRE1 GASK1B GATD1 GBP2 GBP6 GCN1 GCNT2 GET1 GET3 GFM1 GFUS GIMAP4 GIMAP7 GJA1 GLB1L3 GLIS2 GNAS GNS GOLM2 GON4L GPAT4 GPHRA GRAMD2B GSAP GSTM4 GTF2H2 GUCY1A1 GUCY1B1 GXYLT1 H3-3A H4C16 HACD1 HACD2 HACD3 HARS1 HDHD5 HEXD HK2 HMGB1 HNRNPD HNRNPK HNRNPLL HNRNPUL1 HPRT1 HSP90AA1 IARS1 ICE1 ICE2 IFIT1 IFIT2 IFIT3 IFITM3 IFT22 IGFBP1 IGFBP3 IGFBP4 IGFBP5 IGFBP6 IGFBP7 IK IL11RA INIP INO80 INTS11 INTS13 INTS14 INTS6L IP6K1 IPO5 IRAG2 ITGB1 ITPRID2 JADE1 JADE2 JADE3 JCAD JCHAIN JPT1 KARS1 KAT2B KAT6A KAT6B KAT7 KAT8 KATNIP KBTBD12 KCNA2 KDM2A KDM2B KDM3A KDM4C KDM7A KDM8 KHDC4 KIRREL1 KIZ KLF11 KLHL42 KLRD1 KMT2E KMT5A KMT5B KMT5C KRABD4 L3MBTL1 LARS1 LCLAT1 LGALS1 LGALS3 LGALS9C LGTN LINS1 LMNTD1 LNPK LPCAT3 LRATD1 LRATD2 LRRC9 LRRIQ3 LTO1 LUC7L2 MACO1 MACROH2A1 MAGED4 MAP3K19 MARCHF1 MARCHF3 MARCHF5 MARCHF6 MARCHF7 MARCHF8 MARF1 MCU MDP1 MEAK7 MESD METTL16 MFSD2A MIA2 MIA3 MICOS10 MICU2 MIDEAS MIEF1 MIEF2 MIF MINDY1 MINDY2 MINDY3 MINDY4 MINK1 MMUT MOB4 MOSMO MRE11 MRPS17 MRTFA MRTFB MS4A6A MSMO1 MSS51 MTAP MTARC2 MTERF1 MTERF2 MTERF3 MTERF4 MTHFS MTREX MTSS2 MX1 MYL12B MYOF NAA15 NAA16 NAA35 NAA38 NACC1 NACC2 NAMPT NAPRT NARS1 NAT1 NCEH1 NDC1 NDUFC2 NELFCD NEMF NEMP1 NEMP2 NEURL1 NFKBIZ NIBAN1 NIBAN2 NIFK NIPAL3 NIPSNAP2 NOCT NOP14 NOP53 NOS1AP NRDC NSD2 NSD3 NT5C3A NTAQ1 NUP42 NUP58 OBI1 OGA ORC2 ORC4 ORC5 OTULIN OTULINL P3H1 PABPC1L2B PACC1 PAPPA PARP10 PAXBP1 PBX4 PCDHB15 PCDHB2 PCDHB4 PCDHB5 PCDHGA10 PCDHGA5 PCDHGB7 PCDHGC4 PHETA1 PHF11 PHLPP2 PHYH PHYKPL PIK3R3 PIP4P1 PKM PLA2G10 PLAAT2 PLAAT4 PLAC8 PLEKHM3 PLEKHO2 PLPBP PLPP1 PLPP2 PLPP3 PLPP5 PNISR PNMA8A PNP POGLUT1 POGLUT2 POGLUT3 POLR1F POLR2M PPIP5K2 PPP2CA PPP4R3A PPP4R3B PPP6R2 PPP6R3 PPT2 PRELID3A PRELID3B PREX2 PRIMPOL PRKN PRMT9 PRODH PRORP PRRC2C PRXL2A PRXL2C PSME3IP1 PSMG2 PTBP3 PUDP PUM3 PVR PXYLP1 PYM1 RAB29 RAD1 RAD51B RALGAPA1 RARRES1 RARS1 RASAL2 RBM14 RBSN RELCH RESF1 RETREG1 RETREG2 RETREG3 RFX7 RIC1 RIOX2 RIPOR1 RIPOR2 RNFT1 RO60 RPL17 RPL41 RPS17 RPS4X RRP7A RSPH10B RSPH14 RSPH4A RTCA RTF2 RTL5 RTL6 RUBCN RXYLT1 S100A6 SARAF SAXO2 SCAF4 SDHAF3 SELENOK SELENOO SELENOP SELENOT SELENOW SERPINB2 SERPINB4 SERPINF1 SFSWAP SGF29 SGK3 SHLD2 SHTN1 SIK2 SINHCAF SIRPA SLC28A3 SLC2A1 SLC49A4 SLC66A2 SLC66A3 SLC68A1 SLC71A1 SLC71A2 SLC8B1 SLC9B2 SLCO2B1 SLF1 SLF2 SLX4 SMAD9 SMIM11 SMN1 SNRNP200 SNU13 SNX33 SOD2 SP100 SPART SPDL1 SPECC1 SPICE1 SPIN2B SQOR SREK1 SRSF6 SRSF7 STIMATE STING1 STK26 STN1 SUGP2 SULT1B1 SUN1 SUSD6 SVBP SYF2 SYNRG TAB2 TAF1A TANGO6 TARS1 TARS3 TASOR TASOR2 TBC1D31 TCAF2 TCEAL3 TENM1 TENM4 TENT2 TENT4B TENT5A TENT5C TGFBR1 TIMP1 TIMP3 TKFC TLCD3A TLCD4 TLCD5 TLE1 TLE5 TLNRD1 TMEM131L TMEM14C TMEM94 TMSB4X TMX3 TNFRSF1A TNFSF10 TNS2 TOGARAM1 TOGARAM2 TPD52 TRIM39 TRMT13 TUBA1B TUBA1C TUBB2B TUBB4B TUT4 TUT7 TVP23B TYW1 U2SURP UBC UBE2E2 UBXN2A UFD1 UGGT1 UQCC2 URGCP USF3 UTP25 UTP4 VARS1 VCPKMT VEGFA VIPAS39 VIRMA VPS26C VPS50 VWA5A WAPL WARS1 WASHC1 WASHC3 WASHC4 WASHC5 WDR45B WHAMM WNK1 XDH YAE1 YARS1 YJU2 ZBTB14 ZBTB18 ZBTB21 ZDHHC11 ZEB1 ZFC3H1 ZFP3 ZFP30 ZNF106 ZNF227 ZNF25 ZNF264 ZNF266 ZNF300 ZNF322 ZNF329 ZNF347 ZNF350 ZNF37A ZNF383 ZNF397 ZNF418 ZNF419 ZNF420 ZNF426 ZNF432 ZNF470 ZNF529 ZNF530 ZNF548 ZNF551 ZNF560 ZNF564 ZNF568 ZNF577 ZNF658 ZNF709 ZNF717 ZNF77 ZNF782 ZNF805 ZNF846 ZNF879 ZNF91 ZPR1 ZSCAN25 ZSCAN26 ZSCAN9 ZUP1
Column: 41598_2021_1785_MOESM6_ESM.xlsx-LE_comparison_2-Synonyms
Caption: All details for detectable genes in LE, GE, and ST are shown in Tables **S4**  Supplementary Table S4

Genes (298): ABHD14B ABLIM3 ABO ACKR4 ADAM15 ADAM23 ADARB1 ADGRG2 AFF2 AGPAT5 ALDH1L1 AMN ANGPTL2 ANKRD22 AOX1 APOA1 APOO ARHGAP27 ARHGEF15 ARL4C ARL6IP5 ARSK ATL2 ATP12A ATP1A1 ATP1B1 ATP7B B4GALNT2 BCAR3 BCL2L11 BRCA1 C1R C2CD4B CASK CCDC15 CCL28 CD200 CDC25B CDR2 CEBPD CERS6 CHGA CHN1 CITED4 CLCN5 CLIC6 CNTN3 COL22A1 COL8A1 COLGALT2 CPEB2 CSPG5 CTH CTSZ CYBRD1 CYP26A1 DAB2 DACH2 DACT1 DCAF16 DEFB1 DHRS3 DNAJC6 DOCK9 DPP4 DPYSL5 ECHDC3 ECM2 EDA EFNA5 EFNB2 ELAPOR2 ELOVL6 ELOVL7 EMP2 ENDOD1 ENPP1 ENTREP1 EPHA2 EPHX1 EPOP ESR1 ETFDH ETV4 EVPL EXT1 F3 F5 FADS1 FADS2 FAM13A FAM167A FAM76A FARP1 FBLIM1 FBXL16 FDPS FES FGF12 FGF7 FILIP1 FLNA FREM1 FUT4 FXYD4 GADD45A GATA2 GMNN GMPR GPNMB GPR82 GPRIN3 GPX7 GRIN2A GRXCR2 GSTA3 GULP1 HDAC11 HERC6 HES1 HEY1 HK1 HK2 HMGB3 HPCAL1 HRH1 HSD11B2 HUNK ICMT IER3 IL15RA IL18R1 IL36R IRAK3 ITGA2B JARID2 KCNC4 KCNJ15 KCNK5 KCNS3 KHDRBS2 KLF4 KLHL15 KNG1 KRT7 LAIR1 LDHD LGI3 LIF LONRF1 LRP8 LRRC8B LRRC8D LTBP3 LY6E MACIR MAP2K6 MBOAT1 MCC MCCC1 MCM6 MCM7 MCTP2 MDK MELTF METTL8 MGP MGST1 MLNR MMD MPEG1 NAAA NAV2 NDP NEDD9 NFKBIA NIPSNAP1 NKAIN2 NOS3 NOXRED1 NRP2 NXN OGDHL OPN3 OR51L1 OSMR OTOA PACSIN3 PADI1 PAG1 PAPSS2 PAX2 PDE5A PDP1 PDZD2 PELI2 PI16 PKHD1L1 PLA2G4A PLAT PLEKHS1 PLIN2 PLXNA2 PLXNB3 PM20D1 PMVK PPIC PPP1R14C PSCA PTPN3 PTPRD RAD51 RANBP17 RASAL1 RASGEF1B RASSF3 RBBP7 RBP4 REXO2 RGS11 RHOU RNF144A ROGDI RPIA RTN4RL1 RUSC1 S100G SASH1 SCNN1A SEMA6A SERPINA6 SERPINB11 SERPINB9 SH3BP4 SH3RF2 SHISA2 SIDT1 SIPA1L1 SKIC3 SLC11A1 SLC16A12 SLC35F5 SLC41A1 SLC9A2 SLC9A4 SLCO1A2 SMARCA1 SMC6 SORL1 SOSTDC1 SOWAHA SOX17 SOX4 SOX9 SPTLC3 STIM1 SYTL1 TEC TES TFCP2L1 THY1 TIMP3 TLCD4 TLR1 TMEM106C TMEM154 TMEM213 TMEM229A TMEM37 TMEM47 TMPRSS6 TMSB10 TMTC2 TNFRSF12A TOP3A TRAF3 TRPM3 TSC22D3 TSPAN11 TSPAN12 TUBB UBASH3B UBE2F UGT8 UPK1B UPK3B USP46 VAV3 VIPAS39 VNN2 WIPF3 WNK2 WNT5A WNT7B ZNF385A ZNF750 ZNF793 ZNRF3
Column: 41598_2021_1785_MOESM6_ESM.xlsx-LE_C13_vs_C10-Eca_Gene_symbol
Caption: All details for detectable genes in LE, GE, and ST are shown in Tables **S4**  Supplementary Table S4

Genes (13): ADGRG2 C4A CERS6 COLGALT2 ELAPOR2 FLVCR2 GCNT2 HK2 SLC11A1 TIMP3 TLCD4 VIPAS39 ZNF300
Column: 41598_2021_1785_MOESM6_ESM.xlsx-LE_C13_vs_C10-Synonyms
Caption: All details for detectable genes in LE, GE, and ST are shown in Tables **S4**  Supplementary Table S4

Genes (321): ABHD14B ABLIM3 ABO ACKR4 ADAM15 ADAM23 ADARB1 ADGRG2 AFF2 AGPAT5 ALDH1L1 AMN ANGPTL2 ANKRD22 AOX1 APOA1 APOO ARHGAP27 ARHGEF15 ARK2N ARL4C ARL6IP5 ARSK ATL2 ATP12A ATP1A1 ATP1B1 ATP7B B4GALNT2 BCAR3 BCL2L11 BRCA1 BTN3A3 C10orf90 C12orf56 C16orf89 C1R C2CD4B C4B CASK CCDC15 CCL28 CD1A CD200 CDC25B CDR2 CEACAM1 CEBPD CERS6 CHGA CHN1 CITED4 CLCN5 CLIC6 CNTN3 COL22A1 COL8A1 COLGALT2 CPEB2 CSPG5 CTH CTSZ CYBRD1 CYP26A1 CYP3A4 DAB2 DACH2 DACT1 DCAF16 DEFB1 DHRS3 DMBT1 DNAJC6 DOCK9 DPP4 DPYSL5 ECHDC3 ECM2 EDA EFNA5 EFNB2 ELAPOR2 ELOVL6 ELOVL7 EMP2 ENDOD1 ENPP1 ENPP3 ENTREP1 EPHA2 EPHX1 EPOP ESR1 ETFDH ETV4 EVPL EXT1 F3 F5 FADS1 FADS2 FAM13A FAM167A FAM76A FARP1 FBLIM1 FBXL16 FDPS FES FGF12 FGF7 FILIP1 FLNA FLVCR2 FREM1 FUT4 FXYD4 GADD45A GATA2 GCNT2 GMNN GMPR GPNMB GPR82 GPRIN3 GPX7 GRIN2A GRXCR2 GSTA3 GULP1 HDAC11 HERC6 HES1 HEY1 HK1 HK2 HMGB3 HPCAL1 HRH1 HSD11B2 HUNK ICMT IER3 IFITM1 IL15RA IL18R1 IL36R IRAK3 ITGA2B JARID2 KCNC4 KCNJ15 KCNK5 KCNS3 KHDRBS2 KLF4 KLHL15 KNG1 KRT7 LAIR1 LCN1 LDHD LGI3 LIF LONRF1 LRP8 LRRC8B LRRC8D LTBP3 LY6E MACIR MAP2K6 MBOAT1 MCC MCCC1 MCM6 MCM7 MCTP2 MDK MELTF METTL8 MGP MGST1 MLNR MMD MPEG1 NAAA NAV2 NDP NEDD9 NFKBIA NIPSNAP1 NKAIN2 NOS3 NOXRED1 NRP2 NXN OGDHL OPN3 OR51L1 OSMR OTOA PACSIN3 PADI1 PAG1 PAPSS2 PAX2 PDE5A PDP1 PDZD2 PELI2 PI16 PKHD1L1 PLA2G4A PLAT PLEKHS1 PLIN2 PLXNA2 PLXNB3 PM20D1 PMVK PPIC PPP1R14C PRMT2IP PSCA PTGER2 PTPN3 PTPRD RAD51 RANBP17 RASAL1 RASGEF1B RASSF3 RBBP7 RBP4 REXO2 RGS11 RHOU RNF144A ROGDI RPIA RTN4RL1 RUSC1 S100G SASH1 SCNN1A SEMA6A SERPINA1 SERPINA6 SERPINB11 SERPINB4 SERPINB9 SH3BP4 SH3RF2 SHISA2 SIDT1 SIPA1L1 SKIC3 SLC11A1 SLC16A12 SLC19A3 SLC35F5 SLC41A1 SLC9A2 SLC9A4 SLCO1A2 SMARCA1 SMC6 SORL1 SOSTDC1 SOWAHA SOX17 SOX4 SOX9 SPTLC3 STIM1 SYTL1 TEC TES TFCP2L1 THY1 TIGD1 TIMP3 TLCD4 TLR1 TMEM106C TMEM154 TMEM213 TMEM229A TMEM37 TMEM47 TMPRSS6 TMSB10 TMTC2 TNFRSF12A TOP3A TRAF3 TRPM3 TSC22D3 TSPAN11 TSPAN12 TUBB UBASH3B UBE2F UGT8 UPK1B UPK3B USP46 VAV3 VIPAS39 VNN2 WIPF3 WNK2 WNT5A WNT7B ZNF300 ZNF385A ZNF594 ZNF750 ZNF793 ZNRF3
Column: 41598_2021_1785_MOESM6_ESM.xlsx-LE_C13_vs_C10-Hsa_Gene_symbol
Caption: All details for detectable genes in LE, GE, and ST are shown in Tables **S4**  Supplementary Table S4

Paper: PMC8595723 (part 2 of 2)
